Paper: PMC10740654
Source: Rummagene, which extracts columns of genes from supplementary tables. Genes are given as human symbols even where the study used another organism, and not in the table's order.

Column: biology-12-01500.nxml--ID
Caption: was determined using three databases (KEGG, Reactome, PANTHER) that 11/18 proteins have common pathways (**Table 2**)  Summary of common pathways for the 20 List 2 significant proteins in mice and humans. The databases used for pathway comparison were KEGG (blue), Reactome (green), and PANTHER (orange). The colors of the arrows in the “Common” column identify a specific pathway. Italic writing indicates that the pathway is specific to humans (i.e., cellular responses to stimuli for DDX11) and underlined writing indicates that the pathway is specific to mice (i.e., disease for RNGTT) for the protein in question. Abbreviations: KEGG, Kyoto Encyclopedia of Genes and Genomes; Reactome, Reactome Pathway Database; PANTHER, Protein Analysis Through Evolutionary RelationshipsACTA2ANKRD24DLL3ADGRG2IGDCC3KALRNNUBPLPTPRN2TANC1ZFYVE26DDX11DNAJA3KRT24NLRP5POF1BPTPRDRNGTTRP1L1TACSTD2ZFYVE27
Genes (19): POF1B RNGTT RP1L1 PTPRD PTPRN2 NUBPL DDX11 DNAJA3 ANKRD24 DLL3 NLRP5 ZFYVE26 IGDCC3 ACTA2 ZFYVE27 TACSTD2 KRT24 TANC1 KALRN

Column: biology-12-01500.nxml--Protein
Genes (20): PTPRN2 TACSTD2 POF1B KALRN ZFYVE26 RP1L1 DDX11 DLL3 ANKRD24 NLRP5 NUBPL KRT24 TANC1 RNGTT ZFYVE27 DNAJA3 IGDCC3 ACTA2 ADGRG2 PTPRD
